Paper: PMC12471586
Source: Rummagene, which extracts columns of genes from supplementary tables. Genes are given as human symbols even where the study used another organism, and not in the table's order.

Column: micromachines-16-00991.nxml-Table_3-Train_Set
Genes (6): ATP5PF, F2, F3, F5, F7, F8
